Paper: PMC6639131
Gene lists read by software from the paper's tables and supplementary files (Rummagene). Names were converted to human gene symbols, whatever the organism studied; row order is not kept.

Column: v1.xml-Table_1-Protein
Genes (6): GFAP, CLDN4, TJP1, VIP, GAPDH, OCLN
